Gene lists read by software from the paper's tables and supplementary files (Rummagene). Names were converted to human gene symbols, whatever the organism studied; row order is not kept.

Genes (8): AR ESR1 ESR2 NR0B1 NR2F2 NR5A1 RARA YES1
Column: biomolecules-13-00691.nxml--Unified
Caption: receptors, AR, ESR1, ESR2, NR0B1, NR2F2, NR5A1, and RARA have been linked to DSD (**Table 1**)  Nuclear receptor-encoding genes that are linked to disorders/differences of sex development (DSD) at OMIM or HGMDNR1B1NR2F2NR3A1unknownNR3A2NR3C4NR5A1YesNR0B1

Paper: PMC10135730
